Source: Rummagene, which extracts columns of genes from supplementary tables. Genes are given as human symbols even where the study used another organism, and not in the table's order.

Genes (6): C6 H1-1 H1-2 H1-5 HMX1 RLN2
Column: RA-015-D5RA05936D-s001.pdf-16-C5

Paper: PMC12658475
